Source: Rummagene, which extracts columns of genes from supplementary tables. Genes are given as human symbols even where the study used another organism, and not in the table's order.

Genes (845): A4GALT ABL1 ABLIM1 ACAP3 ACHE ACTR10 ACVR1 ACVR1B ACVR2A ACVR2B ADAM11 ADAMTS10 ADAMTS14 ADAMTSL3 ADAMTSL4 ADD1 ADD2 ADGRG2 ADGRL2 AHCTF1 AHNAK2 AIG1 AKAP19 AKAP7 ALPL AMER3 AMFR AMIGO1 AMIGO2 AMMECR1 ANKH ANKLE2 ANKRD12 ANKRD13D ANKRD29 ANKRD40 ANKRD60 ANKS1B ANKS6 AP2A2 APBA1 ARAP2 ARFGEF3 ARHGAP8 ARHGEF16 ARHGEF28 ARHGEF3 ARID1B ARID3A ARRB1 ASPG ASPHD2 ATL2 ATP10A ATP1B3 ATXN7L1 B3GNT2 B4GALNT3 B4GALNT4 B4GALT5 B4GALT6 B4GALT7 B4GAT1 BAAT BARX2 BBC3 BCAR1 BCAS4 BICC1 BICD2 BLTP3A BMI1 BMP1 BMPR1B BOC BRD7 BRI3 C15orf61 C17orf113 C1QL1 C2CD2 C2CD4C C3orf70 C9orf72 CABLES2 CACNA2D3 CACNG7 CAMK2N2 CAMKK1 CAMKK2 CAPN5 CASK CAV2 CBARP CBFA2T2 CBFB CBX3 CBX4 CBX6 CCDC117 CCDC149 CCDC62 CCDC88C CCM2 CCND2 CD24 CD83 CDC20B CDC34 CDH2 CDH24 CEACAM16 CELF2 CELF4 CELF5 CELSR2 CENPV CEP170B CERK CERS1 CFLAR CGREF1 CHRDL2 CHST8 CHTF18 CKB CLIP1 CLMB CLUH CMTM4 CNKSR2 CNNM4 CNOT6L CNTFR COBL COL8A2 COLEC12 COMMD3-BMI1 COPZ2 CORO1A CORO2A COTL1 COX19 CPM CPNE2 CPNE7 CPT1B CRACDL CRAMP1 CRIP2 CRTC1 CSK CSNK1E CSNK1G2 CTNND2 CTXN1 CUEDC1 CUL4A CYB5R3 CYP2C8 CYRIA CYTH1 CYTH3 DAGLA DAPK2 DBN1 DBNDD1 DCTD DEDD DENND5B DENND6B DEPDC7 DEUP1 DGLUCY DIDO1 DIPK1B DIPK1C DIS3L DISP3 DLGAP4 DMGDH DMTN DNAH10 DNAJA4 DNMBP DNMT3B DOCK5 DOCK6 DOK6 DPF1 DRD2 DTNB DUSP7 DVL3 DYNC1H1 DYNLL2 ECE1 ECEL1 ECHS1 EEIG2 EFNB2 EGLN2 EIF5 ELAPOR2 ELK3 ELOB ELOVL2 EMID1 EML4 ENPP1 ENTPD5 EPB41L1 EPHX4 ERFE ESRRA ESRRG F2R FAM124A FAM131B FAM131C FAM149A FAM20B FAM222A FAM241B FAM53A FAM78A FAM81A FARP2 FBLIM1 FERMT2 FGFR2 FHIP1A FHIP2A FHL1 FHL3 FHOD3 FILIP1L FLNC FN3K FNDC5 FOSL2 FOXA1 FOXC1 FOXC2 FOXJ2 FOXJ3 FOXN3 FOXN4 FOXO3 FOXP1 FRMPD1 FSTL3 FTCDNL1 FURIN FZD10 FZD4 GAB2 GABRA5 GABRG3 GAL3ST1 GALNT10 GAREM1 GAREM2 GAS6 GDI1 GFI1 GFOD1 GJC1 GLI3 GLRB GLTP GLUD1 GMPR GNAI1 GNAO1 GNB2 GNG7 GNPDA1 GNPTAB GOLM1 GPC3 GPR137B GPR157 GPR161 GPR75 GPRC5B GPRIN1 GRAMD2A GRIK4 GRIN2C GRK6 GSG1L GSK3A GTF3A GUCY1A1 HAUS7 HDAC9 HES1 HGSNAT HIPK3 HIRA HIVEP1 HLCS HOMER2 HOMER3 HP1BP3 HRH1 HS6ST1 HSPA12B HTATSF1 HTR7 IFNAR2 IFT81 IGF2BP2 IHH IKZF1 IKZF2 IL17RC IL1R1 ILDR2 IMPDH1 INAFM2 INPPL1 IQSEC2 IRAK1 IRF4 ISM1 ITPKA ITPR2 JADE1 JPH1 JPT1 KCNB1 KCNC1 KCNC4 KCND2 KCNH1 KCNH3 KCNIP4 KCNJ4 KCNK1 KCNK2 KCNK3 KCNK7 KCNK9 KCNQ2 KCNQ4 KCNS3 KCTD6 KHDC1 KIAA0930 KIF1C KL KLF14 KLF15 KLF3 KLHL2 KLHL29 KMT2B LAMA5 LARP6 LCOR LEPR LGALS3 LGI3 LHFPL4 LINGO1 LINGO2 LINGO3 LMF2 LMNB2 LMTK1 LPAR1 LPCAT4 LPIN1 LPIN2 LRBA LRRC10B LRRC8A LTBP2 LTBP4 LUZP2 LYN LYPD6 LYRM9 LZTS2 MAL2 MAP3K10 MAP3K15 MAP3K9 MAP4K2 MAP6D1 MAP7 MARK1 MATK MBD3 MBD6 MDK MED13 MEF2A MEGF8 METAP1 METRN MEX3D MGAT5B MGLL MIDEAS MIF4GD MOSMO MRPS15 MSL3 MTF2 MTSS1 MTSS2 MTURN MXI1 MXRA7 MYCL MYLK MYO18A MYO1C MYO5B MYO9B MYOZ3 MYRF MYRIP NAB1 NACC1 NADK NADK2 NATD1 NAV2 NCAM2 NCOA6 NDRG1 NDRG3 NECAB3 NECTIN1 NELFB NENF NETO1 NFATC1 NFIA NFIB NGEF NHSL3 NIN NINJ1 NIPA1 NIPSNAP2 NKAIN2 NKD1 NME4 NOVA2 NPR2 NPTX1 NR2F2 NR4A1 NREP NRIP1 NSMF NT5DC2 NTNG2 NUDT14 NUDT8 NUP210 NXPH4 NYAP1 ONECUT2 ORAI1 ORAI2 OSBP2 OTUD4 OTUD7A PACS1 PACS2 PALM PANX1 PAQR7 PAQR9 PARD3 PARD6G PARP8 PARVB PATZ1 PAWR PAXIP1 PBRM1 PCBP4 PCDH1 PCSK2 PCYT2 PDE2A PDE4A PDLIM4 PDZD2 PEDS1 PELI2 PER2 PER3 PEX5L PFKP PGAM1 PGAM5 PGAP6 PGP PHACTR3 PHC2 PHF19 PHF21A PHF21B PHF24 PID1 PIGQ PIGY PIGZ PINK1 PIP4K2A PIP5K1C PITPNA PITPNM3 PKN1 PLAG1 PLCE1 PLCL2 PLD2 PLD5 PLEC PLEKHA2 PLEKHA5 PLEKHA7 PLEKHG5 PLEKHO1 PLXNA3 PMPCA PNCK PODXL POLR2H POMGNT1 POPDC1 POPDC3 PPARA PPARG PPIF PPL PPM1M PPP1R12C PPP2R1B PPTC7 PRAG1 PRDM2 PRICKLE1 PRKACA PRKACG PRKAG2 PRKAR1B PRKAR2B PRKCQ PROK2 PROZ PRRG3 PTHLH PTK2 PTOV1 PTPN12 PTPN14 PTPN21 PTPRM PTPRN2 PUF60 PURB PXN PXYLP1 QDPR QTMAN R3HDM4 RAB11FIP5 RAB15 RAB22A RAB26 RAB40C RAB42 RALGDS RAMP1 RAP1GAP RAP1GAP2 RAP1GDS1 RAPGEF5 RARG RASA2 RASGEF1C RASSF3 RBBP7 RBCK1 RBFOX2 RBM24 RCC2 RCN1 RCOR2 REEP1 RELB RELN RERE REST RFX7 RGS11 RGS17 RHBDD1 RHBDL1 RHOT1 RIMS1 RIPOR1 RND2 RNF126 RNF144A RNF145 RNF152 RNF182 RNF208 RNF215 RNF24 ROCK2 RP9 RPS19 RPS29 RPS6KA3 RTN4R RUNX2 RYBP RYK SACK1F SACK1G SAMD10 SAMD4B SAP25 SBK1 SBSPON SCAF4 SCAMP5 SCARA3 SCARF2 SCN1B SCRT1 SDK1 SDK2 SEC61A1 SEMA7A SEPTIN3 SEPTIN5 SERPINB6 SERTAD2 SET SETBP1 SETD1B SF1 SGPP1 SH2B2 SH2B3 SH3BP2 SH3BP4 SH3GL1 SH3GLB2 SH3PXD2B SHB SHISAL2A SIK3 SIMC1 SIRT3 SLC15A4 SLC16A3 SLC22A15 SLC23A2 SLC25A10 SLC30A4 SLC35B2 SLC35D2 SLC35E1 SLC37A1 SLC39A13 SLC41A2 SLC48A1 SLC4A3 SLC66A2 SLC66A3 SLC7A5 SLC8A1 SLIT3 SMAD2 SMAD7 SMARCC2 SMARCD3 SMURF1 SNCAIP SNED1 SNN SNX10 SNX12 SNX30 SORL1 SOS1 SOX1 SPACA4 SPAG9 SPIRE2 SPRY1 SPTBN4 SPTSSA SREBF1 SRM SRRM4 SRSF12 SSBP3 SSU72 ST3GAL4 ST6GALNAC6 STAU2 STIM1 STK17B STRN4 STX1A STX2 STXBP1 STXBP5 SYDE1 SYNC SYNDIG1L SYNGR1 SYT12 TAC4 TACC1 TBC1D10B TBC1D14 TBC1D2B TESK1 TEX10 TEX2 TEX261 TFAP2A TFAP4 TGIF2 THAP11 THBS4 THRA THUMPD2 TIPE3 TJP2 TLCD3A TM9SF3 TMCC2 TMEFF1 TMEM121 TMEM130 TMEM131L TMEM132A TMEM132C TMEM151A TMEM184A TMEM266 TMEM37 TMEM38A TMEM44 TMEM54 TMEM59L TMEM80 TMOD1 TNFAIP8 TNFRSF11A TNFRSF25 TNFRSF4 TNK2 TOP1MT TOP6BL TOX2 TP53BP2 TP53I13 TPK1 TPPP3 TRABD TRABD2B TRAF4 TRAF5 TRAM2 TRAPPC10 TRPS1 TSEN54 TSKU TSPAN5 TSPAN7 TSPAN9 TST TTC28 TTLL12 TTYH3 TUB TVP23C-CDRT4 UBE2Q1 UBL4A UBR3 UBTD2 UBTF USP13 UST UXS1 VAMP5 VAV3 VEGFC VEZF1 VIPR1 VIRMA VOPP1 VPS13D VPS37D VSNL1 VSTM4 WASF3 WDR24 WDR5 WNT9A WSCD1 WWC1 ZBTB34 ZBTB39 ZBTB42 ZBTB7C ZCCHC24 ZDHHC23 ZDHHC5 ZDHHC8 ZFP28 ZFPM2 ZFYVE28 ZMIZ1 ZMIZ2 ZMYM2 ZMYM4 ZNF358 ZNF385B ZNF514 ZNF541 ZNF580 ZNF660-ZNF197 ZNF839 ZSWIM6 ZSWIM7 ZYG11B
Column: NIHMS1764275-supplement-Supplemental_Table_2.xlsx-R1_SOX2_bound_genes_5000bp_6-9--Gene_Name
Caption: transcription start site of these protein coding genes (Figure 2B, SOX2-bound genes are in **Supplemental Table 2**)

Genes (844): A4GALT ABL1 ABLIM1 ACAP3 ACHE ACTR10 ACVR1 ACVR1B ACVR2A ACVR2B ADAM11 ADAMTS10 ADAMTS14 ADAMTSL3 ADAMTSL4 ADD1 ADD2 ADGRG2 ADGRL2 AHCTF1 AHNAK2 AIG1 AKAP19 AKAP7 ALPL AMER3 AMFR AMIGO1 AMIGO2 AMMECR1 ANKH ANKLE2 ANKRD12 ANKRD13D ANKRD29 ANKRD40 ANKRD60 ANKS1B ANKS6 AP2A2 APBA1 ARAP2 ARFGEF3 ARHGAP8 ARHGEF16 ARHGEF28 ARHGEF3 ARID1B ARID3A ARRB1 ASPG ASPHD2 ATL2 ATP10A ATP1B3 ATXN7L1 B3GNT2 B4GALNT3 B4GALNT4 B4GALT5 B4GALT6 B4GALT7 B4GAT1 BAAT BARX2 BBC3 BCAR1 BCAS4 BICC1 BICD2 BLTP3A BMI1 BMP1 BMPR1B BOC BRD7 BRI3 C15orf61 C17orf113 C1QL1 C2CD2 C2CD4C C3orf70 C9orf72 CABLES2 CACNA2D3 CACNG7 CAMK2N2 CAMKK1 CAMKK2 CAPN5 CASK CAV2 CBARP CBFA2T2 CBFB CBX3 CBX4 CBX6 CCDC117 CCDC149 CCDC62 CCDC88C CCM2 CCND2 CD24 CD83 CDC20B CDC34 CDH2 CDH24 CEACAM16 CELF2 CELF4 CELF5 CELSR2 CENPV CEP170B CERK CERS1 CFLAR CGREF1 CHRDL2 CHST8 CHTF18 CKB CLIP1 CLMB CLUH CMTM4 CNKSR2 CNNM4 CNOT6L CNTFR COBL COL8A2 COLEC12 COMMD3-BMI1 COPZ2 CORO1A CORO2A COTL1 COX19 CPM CPNE2 CPNE7 CPT1B CRACDL CRAMP1 CRIP2 CRTC1 CSK CSNK1E CSNK1G2 CTNND2 CTXN1 CUEDC1 CUL4A CYB5R3 CYP2C8 CYRIA CYTH1 CYTH3 DAGLA DAPK2 DBN1 DBNDD1 DCTD DEDD DENND5B DENND6B DEPDC7 DEUP1 DGLUCY DIDO1 DIPK1B DIPK1C DIS3L DISP3 DLGAP4 DMGDH DMTN DNAH10 DNAJA4 DNMBP DNMT3B DOCK5 DOCK6 DOK6 DPF1 DRD2 DTNB DUSP7 DVL3 DYNC1H1 DYNLL2 ECE1 ECEL1 ECHS1 EEIG2 EFNB2 EGLN2 EIF5 ELAPOR2 ELK3 ELOB ELOVL2 EMID1 EML4 ENPP1 ENTPD5 EPB41L1 EPHX4 ERFE ESRRA ESRRG F2R FAM124A FAM131B FAM131C FAM149A FAM20B FAM222A FAM241B FAM53A FAM78A FAM81A FARP2 FBLIM1 FERMT2 FGFR2 FHIP1A FHIP2A FHL1 FHL3 FHOD3 FILIP1L FLNC FN3K FNDC5 FOSL2 FOXA1 FOXC1 FOXC2 FOXJ2 FOXJ3 FOXN3 FOXN4 FOXO3 FOXP1 FRMPD1 FSTL3 FTCDNL1 FURIN FZD10 FZD4 GAB2 GABRA5 GABRG3 GAL3ST1 GALNT10 GAREM1 GAREM2 GAS6 GDI1 GFI1 GFOD1 GJC1 GLI3 GLRB GLTP GLUD1 GMPR GNAI1 GNAO1 GNB2 GNG7 GNPDA1 GNPTAB GOLM1 GPC3 GPR137B GPR157 GPR161 GPR75 GPRC5B GPRIN1 GRAMD2A GRIK4 GRIN2C GRK6 GSG1L GSK3A GTF3A GUCY1A1 HAUS7 HDAC9 HES1 HGSNAT HIPK3 HIRA HIVEP1 HLCS HOMER2 HOMER3 HP1BP3 HRH1 HS6ST1 HSPA12B HTATSF1 HTR7 IFNAR2 IFT81 IGF2BP2 IHH IKZF1 IKZF2 IL17RC IL1R1 ILDR2 IMPDH1 INAFM2 INPPL1 IQSEC2 IRAK1 IRF4 ISM1 ITPKA ITPR2 JADE1 JPH1 JPT1 KCNB1 KCNC1 KCNC4 KCND2 KCNH1 KCNH3 KCNIP4 KCNJ4 KCNK1 KCNK2 KCNK3 KCNK7 KCNK9 KCNQ2 KCNQ4 KCNS3 KCTD6 KHDC1 KIAA0930 KIF1C KL KLF14 KLF15 KLF3 KLHL2 KLHL29 KMT2B LAMA5 LARP6 LCOR LEPR LGALS3 LGI3 LHFPL4 LINGO1 LINGO2 LINGO3 LMF2 LMNB2 LMTK1 LPAR1 LPCAT4 LPIN1 LPIN2 LRBA LRRC10B LRRC8A LTBP2 LTBP4 LUZP2 LYN LYPD6 LYRM9 LZTS2 MAL2 MAP3K10 MAP3K15 MAP3K9 MAP4K2 MAP6D1 MAP7 MARK1 MATK MBD3 MBD6 MDK MED13 MEF2A MEGF8 METAP1 METRN MEX3D MGAT5B MGLL MIDEAS MIF4GD MOSMO MRPS15 MSL3 MTF2 MTSS1 MTSS2 MTURN MXI1 MXRA7 MYCL MYLK MYO18A MYO1C MYO5B MYO9B MYOZ3 MYRF MYRIP NAB1 NACC1 NADK NADK2 NATD1 NAV2 NCAM2 NCOA6 NDRG1 NDRG3 NECAB3 NECTIN1 NELFB NENF NETO1 NFATC1 NFIA NFIB NGEF NHSL3 NIN NINJ1 NIPA1 NIPSNAP2 NKAIN2 NKD1 NME4 NOVA2 NPR2 NPTX1 NR2F2 NR4A1 NREP NRIP1 NSMF NT5DC2 NTNG2 NUDT14 NUDT8 NUP210 NXPH4 NYAP1 ONECUT2 ORAI2 OSBP2 OTUD4 OTUD7A PACS1 PACS2 PALM PANX1 PAQR7 PAQR9 PARD3 PARD6G PARP8 PARVB PATZ1 PAWR PAXIP1 PBRM1 PCBP4 PCDH1 PCSK2 PCYT2 PDE2A PDE4A PDLIM4 PDZD2 PEDS1 PELI2 PER2 PER3 PEX5L PFKP PGAM1 PGAM5 PGAP6 PGP PHACTR3 PHC2 PHF19 PHF21A PHF21B PHF24 PID1 PIGQ PIGY PIGZ PINK1 PIP4K2A PIP5K1C PITPNA PITPNM3 PKN1 PLAG1 PLCE1 PLCL2 PLD2 PLD5 PLEC PLEKHA2 PLEKHA5 PLEKHA7 PLEKHG5 PLEKHO1 PLXNA3 PMPCA PNCK PODXL POLR2H POMGNT1 POPDC1 POPDC3 PPARA PPARG PPIF PPL PPM1M PPP1R12C PPP2R1B PPTC7 PRAG1 PRDM2 PRICKLE1 PRKACA PRKACG PRKAG2 PRKAR1B PRKAR2B PRKCQ PROK2 PROZ PRRG3 PTHLH PTK2 PTOV1 PTPN12 PTPN14 PTPN21 PTPRM PTPRN2 PUF60 PURB PWWP3A PXN PXYLP1 QDPR QTMAN R3HDM4 RAB11FIP5 RAB15 RAB22A RAB26 RAB40C RAB42 RALGDS RAMP1 RAP1GAP RAP1GAP2 RAP1GDS1 RAPGEF5 RARG RASA2 RASGEF1C RASSF3 RBBP7 RBCK1 RBFOX2 RBM24 RCC2 RCN1 RCOR2 REEP1 RELB RELN RERE REST RFX7 RGS11 RGS17 RHBDD1 RHBDL1 RHOT1 RIMS1 RIPOR1 RND2 RNF126 RNF144A RNF145 RNF152 RNF182 RNF208 RNF215 RNF24 ROCK2 RP9 RPS19 RPS29 RPS6KA3 RTN4R RUNX2 RYBP RYK SACK1F SACK1G SAMD10 SAMD4B SAP25 SBK1 SBSPON SCAF4 SCAMP5 SCARA3 SCARF2 SCN1B SCRT1 SDK1 SDK2 SEC61A1 SEMA7A SEPTIN3 SEPTIN5 SERPINB6 SERTAD2 SET SETBP1 SETD1B SF1 SGPP1 SH2B2 SH2B3 SH3BP2 SH3BP4 SH3GL1 SH3GLB2 SH3PXD2B SHB SHISAL2A SIK3 SIMC1 SIRT3 SLC15A4 SLC16A3 SLC22A15 SLC23A2 SLC25A10 SLC30A4 SLC35B2 SLC35D2 SLC35E1 SLC37A1 SLC39A13 SLC41A2 SLC48A1 SLC4A3 SLC66A2 SLC66A3 SLC7A5 SLC8A1 SLIT3 SMAD2 SMAD7 SMARCC2 SMARCD3 SMURF1 SNCAIP SNED1 SNN SNX10 SNX12 SNX30 SORL1 SOS1 SOX1 SPACA4 SPAG9 SPIRE2 SPRY1 SPTBN4 SPTSSA SREBF1 SRM SRRM4 SRSF12 SSBP3 SSU72 ST3GAL4 ST6GALNAC6 STAU2 STIM1 STK17B STRN4 STX1A STX2 STXBP1 STXBP5 SYDE1 SYNC SYNDIG1L SYNGR1 SYT12 TAC4 TACC1 TBC1D10B TBC1D14 TBC1D2B TESK1 TEX10 TEX2 TEX261 TFAP2A TFAP4 TGIF2 THAP11 THBS4 THRA THUMPD2 TIPE3 TJP2 TLCD3A TM9SF3 TMCC2 TMEFF1 TMEM121 TMEM130 TMEM131L TMEM132A TMEM132C TMEM151A TMEM184A TMEM266 TMEM37 TMEM38A TMEM44 TMEM54 TMEM59L TMEM80 TMOD1 TNFAIP8 TNFRSF11A TNFRSF25 TNFRSF4 TNK2 TOP1MT TOP6BL TOX2 TP53BP2 TP53I13 TPK1 TPPP3 TRABD TRABD2B TRAF4 TRAF5 TRAM2 TRAPPC10 TRPS1 TSEN54 TSKU TSPAN5 TSPAN7 TSPAN9 TST TTC28 TTLL12 TTYH3 TUB TVP23C-CDRT4 UBE2Q1 UBL4A UBR3 UBTD2 UBTF USP13 UST UXS1 VAMP5 VAV3 VEGFC VEZF1 VIPR1 VIRMA VOPP1 VPS13D VPS37D VSNL1 VSTM4 WASF3 WDR24 WDR5 WNT9A WSCD1 WWC1 ZBTB34 ZBTB39 ZBTB42 ZBTB7C ZCCHC24 ZDHHC23 ZDHHC5 ZDHHC8 ZFP28 ZFPM2 ZFYVE28 ZMIZ1 ZMIZ2 ZMYM2 ZMYM4 ZNF358 ZNF385B ZNF514 ZNF541 ZNF580 ZNF839 ZSWIM6 ZSWIM7 ZYG11B
Column: NIHMS1764275-supplement-Supplemental_Table_2.xlsx-R1_SOX2_bound_genes_5000bp_6-9--Nearest_Ensembl
Caption: transcription start site of these protein coding genes (Figure 2B, SOX2-bound genes are in **Supplemental Table 2**)

Genes (778): A4GALT ABCB1 ABCC4 ABTB1 ACAP2 ACBD6 ADAMTSL3 ADAMTSL4 ADAMTSL5 ADD1 ADGRB3 ADGRL1 ADGRL2 AFAP1 AFAP1L1 AGAP1 AGK AGO3 AGPAT2 AHCYL1 AHNAK2 AKAP7 AKIRIN1 ALDH1A3 AMIGO1 AMIGO2 AMZ1 ANK1 ANK2 ANKRD36 ANKRD36B ANO8 ANXA11 ANXA5 APLP2 APOLD1 APPL2 ARF1 ARFRP1 ARHGAP10 ARHGAP17 ARHGAP20 ARHGDIG ARHGEF28 ARID3A ARK2C ARNT2 ARRB1 ARRDC2 ASAP2 ASXL3 ATAD2B ATL3 ATOSA ATP11A ATP1A3 ATP1B1 ATP2A3 ATP8A1 ATP8A2 ATP8B1 ATP8B2 AUTS2 B4GALNT3 B4GALT1 B4GAT1 BACH2 BAMBI BATF3 BBC3 BBOF1 BCL2L11 BICC1 BLTP3A BMAL1 BMF BMP2 BMP8A BRD4 BRI3BP BSN C1QL1 C1orf122 C3orf80 C9orf40 CABLES1 CACHD1 CAMKK1 CAPN1 CAPN2 CAPZB CAV2 CBX4 CCDC112 CCDC40 CCDC88C CCDC92 CDH2 CDK14 CDK5R1 CDKL4 CDKN1C CDR2L CDYL2 CEACAM19 CEBPG CECR2 CELSR1 CENPB CERK CERS4 CHD4 CHD5 CHFR CHRD CHRM3 CHST10 CHST2 CHST9 CLIP4 CLTCL1 CNKSR3 CNTFR CNTNAP2 COLEC12 COPRS COPZ2 CORO1C CORO2A COXFA4 CPLX1 CPT1B CRACDL CREBBP CRIM1 CRLF1 CRPPA CRTC3 CSRNP1 CTSD CTTNBP2 CUX2 DAPK2 DAZAP1 DDI2 DENND11 DENND4B DLGAP4 DMTN DNAJB5 DNAJB6 DOC2B DOCK10 DOCK5 DOCK8 DOK4 DOP1B DOT1L DPF1 DPYSL2 DTX4 DUSP1 DUSP2 DUSP8 DVL1 DVL3 DYRK2 E2F7 EBF1 ECHDC1 ECHS1 EEFSEC EFNA3 EFNA5 EFNB2 EFS EGFL7 EGFR EGLN2 EHF EIF4A3 EIF4G3 EIF5A ELAVL2 ELK3 ELL2 EML6 ENAH ENPP2 ENTREP2 EP400 EPB41 EPHA2 EPHX1 EPPK1 ERFE ERRFI1 ESPN ESRRG ETNK2 EYA1 EZH2 FA2H FADS3 FAM124A FAM131C FAM168B FAM171A1 FAM171A2 FAM174C FAM20C FAM47E FAM50A FAM81A FARP1 FAT1 FBLN1 FBLN7 FBXL7 FBXO45 FEZF1 FGD6 FGF9 FGFR2 FIBCD1 FKBP9 FMNL3 FNBP1 FOSL2 FOXC1 FOXN4 FOXO6 FSCN1 FSTL3 FZD4 FZD5 GAB2 GABRB3 GABRD GALNT12 GAREM1 GAREM2 GAS6 GATA2 GATA5 GCSH GDPD5 GFI1 GFOD1 GGT1 GKAP1 GLDC GMFB GNAI2 GNPDA1 GNPTAB GOLGA3 GPC6 GPR137B GPR153 GPR157 GPR158 GPR161 GPRC5B GPRIN2 GRAMD1A GRB14 GREB1 GREB1L GRID1 GRIN1 GSAP GSR GTF3C2 GUCY1A1 GXYLT1 H2AC20 H3C15 HDAC9 HECW2 HES4 HES6 HES7 HIC1 HIVEP1 HLF HOMER1 HOMER2 HOMER3 HOXA9 HS1BP3 HS6ST1 HS6ST3 HSPA12A HTRA3 HYI IDUA IFFO2 IFI30 IGDCC4 IGF1R IGF2BP2 IGF2R IGFBP2 IGFBPL1 IGSF9B IKZF2 IL1R1 IL20RA INF2 INPP5E INPPL1 INSIG1 INTS1 IRF2BP2 IRF2BPL IRS2 IRX2 ITGA9 ITPR2 ITPRID2 JDP2 JUNB JUND KBTBD11 KCMF1 KCND2 KCNH2 KCNH3 KCNIP3 KCNMA1 KCNMB3 KCNN1 KCNQ2 KCNQ4 KCNS3 KDM3B KHDRBS3 KIF26A KIFC3 KLF11 KLF12 KLF15 KLF4 KLF7 KLHL25 KLHL29 KLHL32 KLK2 KLK3 KMT2D KNDC1 LAD1 LAMA5 LAMC3 LAMP1 LARP1B LARP6 LASP1 LDLRAD4 LGI2 LHFPL2 LHPP LIFR LIN9 LINGO1 LINGO2 LLGL2 LMX1B LNX2 LPAR1 LPCAT4 LPIN1 LRFN5 LRIG1 LRP8 LRRC24 LRRC47 LRRC75A LRRC75B LSM14A LTBP2 LTBP4 LUZP2 LY6E LYPD6 LYRM9 MALT1 MAN1C1 MAP2 MAP2K2 MAP3K5 MAPK11 MAPK8IP3 MARCHF8 MARK1 MBD6 MBNL3 MCOLN3 MCRIP1 ME1 MEAF6 MED13L MEF2A MEIS3 MEMO1 METRNL MEX3D MFSD6 MGAT5B MGLL MKNK2 MLXIPL MLYCD MMP17 MREG MTURN MTUS1 MYB MYCL MYO5A MYO5C NAGLU NALF1 NATD1 NBL1 NCBP2 NCOA5 NCOA6 NCOR2 NDRG1 NDRG4 NECTIN1 NECTIN3 NFE2L3 NFIA NFIB NFIL3 NGEF NHERF2 NIBAN2 NIPA1 NIPSNAP2 NKD2 NKX3-1 NME4 NOC2L NOTCH1 NPAS2 NPB NPEPL1 NPNT NPR2 NPTXR NR2F2 NR2F6 NR3C1 NRARP NRCAM NRG3 NRIP1 NRN1 NT5DC2 NTN1 NTNG2 NUDT14 NUDT16L1 NUDT18 NUDT8 NXPH4 OGFOD2 OPN3 OTUD3 OVOL1 P2RX2 PAG1 PAK2 PANX2 PAOX PATJ PAWR PAX1 PAX6 PCBD2 PCDH1 PCOLCE2 PCSK6 PDCD2L PDE4D PDE8A PDGFA PDGFB PDLIM1 PDP1 PELI2 PER3 PERP PFKP PGAP6 PGBD5 PGD PGGHG PHACTR1 PHF21B PHLDA2 PIGX PIK3R1 PIM1 PIP5K1B PITPNA PITPNC1 PITX1 PKDREJ PKP2 PLAG1 PLD2 PLEKHA2 PLPP4 PLXNA2 PLXNB1 PLXND1 POGLUT3 POPDC1 POPDC3 PPP1R12C PPP1R1A PPTC7 PRDM11 PRDM16 PRDM4 PRKAA2 PRKCA PRKCD PRKCE PRR36 PRRT4 PRSS12 PRSS27 PRXL2C PSMG4 PTAR1 PTGR3 PTHLH PTPRJ PTPRN2 PTPRU PUF60 PWWP2B PXDC1 PXDN QSOX1 R3HDM2 R3HDM4 RAB11FIP1 RAB3B RAB3IL1 RAB3IP RAB40B RALYL RAP1GAP RAP2A RAPGEF1 RAPH1 RASA4B RASEF RASGEF1B RASGRP2 RASSF5 RASSF8 RBFOX2 RBM24 RCAN3 RCN1 RCOR2 RDH14 REL REPS2 RETREG1 RETREG2 REXO1 RFTN1 RGMA RGS10 RGS11 RHOBTB2 RILPL1 RIMKLA RIMS1 RNF126 RNF152 RNF24 RPL3 RPUSD4 RRBP1 RRM2 RTN4RL1 RTN4RL2 RUNDC3B RUNX1T1 RYR2 SAMD11 SATB1 SCAF4 SCAMP5 SCARA3 SCMH1 SCN8A SDK1 SEC61A1 SEMA3E SEMA7A SENP5 SEPTIN10 SERPINB6 SERPINE2 SESTD1 SF1 SGPP1 SH3GL2 SH3GL3 SH3GLB2 SH3PXD2A SHANK1 SHB SIK3 SIX2 SLC16A3 SLC22A15 SLC22A31 SLC25A25 SLC25A29 SLC25A33 SLC2A13 SLC2A4RG SLC30A2 SLC30A4 SLC35B2 SLC39A14 SLC41A2 SLC44A2 SLC46A1 SLC4A3 SLC66A3 SLC6A11 SLC7A2 SLC7A5 SLC8A1 SLC9A2 SLCO1A2 SLCO2A1 SMAGP SNN SORBS3 SORCS1 SOS1 SOWAHC SOX12 SOX18 SOX8 SP1 SP8 SPHK1 SPIRE2 SPNS2 SPR SQSTM1 SRP68 SRRM3 SRSF12 SS18L1 SSBP3 ST3GAL4 ST7 STAT6 STIM2 STRBP STRN4 STX2 STXBP5 STXBP5L SURF4 SVIL SYDE2 SYNC SYT12 SYT7 TBC1D14 TBC1D4 TBX2 TCF12 TCF15 TEAD4 TET2 TFEB THOC7 THRA TIMP2 TLE2 TLE3 TLNRD1 TMCC2 TMCC3 TMEM131L TMEM132A TMEM150C TMEM210 TMEM240 TMEM250 TMEM259 TMEM44 TMEM62 TMTC1 TNFRSF25 TNK2 TOP6BL TOX2 TOX3 TP53I11 TP53INP1 TP53INP2 TPPP TPPP3 TRAF4 TRAF5 TRPC1 TSC22D1 TSPAN5 TTC7A TTC7B TTYH3 TUB TUBB2A TUBB3 TUBGCP3 TWSG1 TYRO3 UAP1L1 UBE2H UBQLN4 UHRF2 UNC5A USP2 USP25 VAMP4 VAV3 VEGFA VEGFC VWA5B2 VWA8 WBP2 WNT9A WRNIP1 XPNPEP1 XPO7 XRCC3 YAP1 YBX2 YEATS2 YPEL1 YPEL3 ZBTB18 ZBTB4 ZC3H12A ZC3H7A ZDHHC14 ZFP28 ZFYVE28 ZIC2 ZMIZ1 ZMYM2 ZNF326 ZNF48 ZNF592 ZNF618 ZNF768 ZNF775 ZNF860 ZNRF1
Column: NIHMS1764275-supplement-Supplemental_Table_3.xlsx-UT_Cas9_vs_crSOX2_1_5fold_DEG_o-SYMBOL
Caption: differentially expressed genes (DEGs) (Figure 4A; control vs. SOX2KO RNA-Seq gene lists are in **Supplemental Table 3**)

Genes (772): A4GALT ABCB1 ABCC4 ABTB1 ACAP2 ACBD6 ADAMTSL3 ADAMTSL4 ADAMTSL5 ADD1 ADGRB3 ADGRL1 ADGRL2 AFAP1 AFAP1L1 AGAP1 AGK AGO3 AGPAT2 AHCYL1 AHNAK2 AKAP7 AKIRIN1 ALDH1A3 AMIGO1 AMIGO2 AMZ1 ANK1 ANK2 ANKRD36 ANKRD36B ANO8 ANXA11 ANXA5 APLP2 APOLD1 APPL2 ARF1 ARFRP1 ARHGAP10 ARHGAP17 ARHGAP20 ARHGDIG ARHGEF28 ARID3A ARK2C ARNT2 ARRB1 ARRDC2 ASAP2 ASXL3 ATAD2B ATL3 ATOSA ATP11A ATP1A3 ATP1B1 ATP2A3 ATP8A1 ATP8A2 ATP8B1 ATP8B2 AUTS2 B4GALNT3 B4GALT1 B4GAT1 BACH2 BAMBI BATF3 BBC3 BBOF1 BCL2L11 BICC1 BLTP3A BMAL1 BMF BMP2 BMP8A BRD4 BRI3BP BSN C1QL1 C1orf122 C3orf80 C9orf40 CABLES1 CACHD1 CAMKK1 CAPN1 CAPN2 CAPZB CAV2 CBX4 CCDC112 CCDC40 CCDC88C CDH2 CDK14 CDK5R1 CDKL4 CDKN1C CDR2L CDYL2 CEACAM19 CEBPG CECR2 CELSR1 CENPB CERK CERS4 CHD4 CHD5 CHFR CHRD CHRM3 CHST10 CHST2 CHST9 CLIP4 CLTCL1 CNKSR3 CNTFR CNTNAP2 COLEC12 COPRS COPZ2 CORO1C CORO2A COXFA4 CPLX1 CPT1B CRACDL CREBBP CRIM1 CRLF1 CRPPA CRTC3 CSRNP1 CTSD CTTNBP2 CUX2 DAPK2 DAZAP1 DDI2 DENND11 DENND4B DLGAP4 DMTN DNAJB5 DNAJB6 DOC2B DOCK10 DOCK5 DOCK8 DOK4 DOP1B DOT1L DPF1 DPYSL2 DTX4 DUSP1 DUSP2 DVL1 DVL3 DYRK2 E2F7 EBF1 ECHDC1 ECHS1 EEFSEC EFNA3 EFNA5 EFNB2 EFS EGFL7 EGFR EGLN2 EHF EIF4A3 EIF4G3 EIF5A ELAVL2 ELK3 ELL2 EML6 ENAH ENPP2 EP400 EPB41 EPHA2 EPHX1 EPPK1 ERFE ERRFI1 ESPN ESRRG ETNK2 EYA1 EZH2 FA2H FADS3 FAM124A FAM131C FAM168B FAM171A1 FAM171A2 FAM174C FAM20C FAM47E FAM50A FAM81A FARP1 FAT1 FBLN1 FBLN7 FBXL7 FBXO45 FEZF1 FGD6 FGF9 FGFR2 FIBCD1 FKBP9 FMNL3 FNBP1 FOSL2 FOXC1 FOXN4 FOXO6 FSCN1 FSTL3 FZD4 FZD5 GAB2 GABRB3 GABRD GALNT12 GAREM1 GAREM2 GAS6 GATA2 GATA5 GCSH GDPD5 GFI1 GFOD1 GGT1 GKAP1 GLDC GMFB GNAI2 GNPDA1 GNPTAB GOLGA3 GPC6 GPR137B GPR153 GPR157 GPR158 GPR161 GPRC5B GPRIN2 GRAMD1A GRB14 GREB1 GREB1L GRID1 GRIN1 GSAP GSR GTF3C2 GUCY1A1 GXYLT1 H2AC20 H3C15 HDAC9 HECW2 HES4 HES6 HES7 HIC1 HIVEP1 HLF HOMER1 HOMER2 HOMER3 HOXA9 HS1BP3 HS6ST1 HS6ST3 HSPA12A HTRA3 HYI IDUA IFFO2 IFI30 IGDCC4 IGF1R IGF2BP2 IGF2R IGFBP2 IGFBPL1 IGSF9B IKZF2 IL1R1 IL20RA INF2 INPP5E INPPL1 INSIG1 INTS1 IRF2BP2 IRF2BPL IRS2 IRX2 ITGA9 ITPR2 ITPRID2 JDP2 JUNB JUND KBTBD11 KCMF1 KCND2 KCNH2 KCNH3 KCNIP3 KCNMA1 KCNMB3 KCNN1 KCNQ2 KCNQ4 KCNS3 KDM3B KHDRBS3 KIF26A KIFC3 KLF11 KLF12 KLF15 KLF4 KLF7 KLHL25 KLHL29 KLHL32 KLK2 KLK3 KMT2D KNDC1 LAD1 LAMA5 LAMC3 LAMP1 LARP1B LARP6 LASP1 LDLRAD4 LGI2 LHFPL2 LHPP LIFR LIN9 LINGO1 LINGO2 LLGL2 LMX1B LNX2 LPAR1 LPCAT4 LPIN1 LRFN5 LRIG1 LRP8 LRRC24 LRRC47 LRRC75A LRRC75B LTBP2 LTBP4 LUZP2 LY6E LYPD6 LYRM9 MALT1 MAN1C1 MAP2 MAP2K2 MAP3K5 MAPK11 MAPK8IP3 MARCHF8 MARK1 MBD6 MBNL3 MCOLN3 MCRIP1 ME1 MEAF6 MED13L MEF2A MEIS3 MEMO1 METRNL MEX3D MFSD6 MGAT5B MGLL MKNK2 MLXIPL MLYCD MMP17 MREG MTURN MTUS1 MYB MYCL MYO5A MYO5C NAGLU NALF1 NATD1 NCBP2 NCOA5 NCOA6 NCOR2 NDRG1 NDRG4 NECTIN1 NECTIN3 NFE2L3 NFIA NFIB NFIL3 NGEF NHERF2 NIBAN2 NIPA1 NIPSNAP2 NKD2 NKX3-1 NME4 NOC2L NOTCH1 NOTCH2NLA NPAS2 NPB NPNT NPR2 NPTXR NR2F2 NR2F6 NR3C1 NRARP NRCAM NRG3 NRIP1 NRN1 NT5DC2 NTN1 NTNG2 NUDT14 NUDT16L1 NUDT18 NUDT8 NXPH4 OGFOD2 OPN3 OTUD3 OVOL1 P2RX2 PAG1 PAK2 PANX2 PAOX PATJ PAWR PAX1 PAX6 PCBD2 PCDH1 PCOLCE2 PCSK6 PDCD2L PDE4D PDE8A PDGFA PDGFB PDLIM1 PDP1 PELI2 PER3 PERP PFKP PGAP6 PGBD5 PGD PGGHG PHACTR1 PHF21B PHLDA2 PIGX PIK3R1 PIM1 PIP5K1B PITPNA PITPNC1 PITX1 PKDREJ PKP2 PLAG1 PLD2 PLEKHA2 PLPP4 PLXNA2 PLXNB1 PLXND1 POGLUT3 POPDC1 POPDC3 PPP1R12C PPP1R1A PPTC7 PRDM11 PRDM16 PRDM4 PRKAA2 PRKCA PRKCD PRKCE PRR36 PRRT4 PRSS12 PRSS27 PRXL2C PSMG4 PTAR1 PTGR3 PTHLH PTPRJ PTPRN2 PTPRU PUF60 PWWP2B PXDC1 PXDN QSOX1 R3HDM2 R3HDM4 RAB11FIP1 RAB3B RAB3IL1 RAB3IP RAB40B RALYL RAP1GAP RAP2A RAPGEF1 RAPH1 RASA4B RASEF RASGEF1B RASGRP2 RASSF5 RASSF8 RBFOX2 RBM24 RCAN3 RCN1 RCOR2 RDH14 REL REPS2 RETREG1 RETREG2 REXO1 RFTN1 RGMA RGS10 RGS11 RHOBTB2 RILPL1 RIMKLA RIMS1 RNF126 RNF152 RNF24 RPL3 RPUSD4 RRBP1 RRM2 RTN4RL1 RTN4RL2 RUNDC3B RUNX1T1 RYR2 SAMD11 SATB1 SCAF4 SCAMP5 SCARA3 SCMH1 SCN8A SDK1 SEC61A1 SEMA3E SEMA7A SENP5 SEPTIN10 SERPINB6 SERPINE2 SESTD1 SF1 SGPP1 SH3GL2 SH3GL3 SH3GLB2 SH3PXD2A SHANK1 SHB SIK3 SIX2 SLC16A3 SLC22A15 SLC22A31 SLC25A25 SLC25A29 SLC25A33 SLC2A13 SLC2A4RG SLC30A2 SLC30A4 SLC35B2 SLC39A14 SLC41A2 SLC44A2 SLC46A1 SLC4A3 SLC66A3 SLC6A11 SLC7A2 SLC7A5 SLC8A1 SLC9A2 SLCO1A2 SLCO2A1 SMAGP SNN SORBS3 SORCS1 SOS1 SOWAHC SOX12 SOX18 SOX8 SP1 SP8 SPHK1 SPIRE2 SPNS2 SPR SQSTM1 SRP68 SRRM3 SRSF12 SS18L1 SSBP3 ST3GAL4 ST7 STAT6 STIM2 STRBP STRN4 STX2 STXBP5 STXBP5L SVIL SYDE2 SYNC SYT12 SYT7 TBC1D14 TBC1D4 TBX2 TCF12 TCF15 TEAD4 TET2 TFEB THOC7 THRA TIMP2 TLE2 TLE3 TLNRD1 TMCC2 TMCC3 TMEM131L TMEM132A TMEM150C TMEM210 TMEM240 TMEM250 TMEM259 TMEM44 TMEM62 TMTC1 TNFRSF25 TNK2 TOP6BL TOX2 TOX3 TP53I11 TP53INP1 TP53INP2 TPPP TPPP3 TRAF4 TRAF5 TRPC1 TSC22D1 TSPAN5 TTC7A TTC7B TTYH3 TUB TUBB2A TUBB3 TUBGCP3 TWSG1 TYRO3 UAP1L1 UBE2H UBQLN4 UHRF2 UNC5A USP2 USP25 VAMP4 VAV3 VEGFA VEGFC VWA5B2 VWA8 WBP2 WNT9A WRNIP1 XPNPEP1 XPO7 XRCC3 YAP1 YBX2 YEATS2 YPEL1 YPEL3 ZBTB18 ZBTB4 ZC3H12A ZC3H7A ZDHHC14 ZFP28 ZFYVE28 ZIC2 ZMIZ1 ZMYM2 ZNF326 ZNF48 ZNF592 ZNF618 ZNF768 ZNF775 ZNF860 ZNRF1
Column: NIHMS1764275-supplement-Supplemental_Table_3.xlsx-UT_Cas9_vs_crSOX2_1_5fold_DEG_o-ENSEMBL_ID
Caption: differentially expressed genes (DEGs) (Figure 4A; control vs. SOX2KO RNA-Seq gene lists are in **Supplemental Table 3**)

Paper: PMC8858874
